Paper: PMC11156974
Source: Rummagene, which extracts columns of genes from supplementary tables. Genes are given as human symbols even where the study used another organism, and not in the table's order.

Column: 41598_2024_Article_63537.nxml-Table_1-GENE
Genes (6): CDKN1A, BRCA1, XPC, ATR, GAPDH, ATM
